Paper: PMC13655486
Gene lists read by software from the paper's tables and supplementary files (Rummagene). Names were converted to human gene symbols, whatever the organism studied; row order is not kept.

Column: v1.xml-Table_3-Genetics_Results
Genes (9): DNAAF19 DNAH11 DNAH5 CCNO SPAG1 DNAAF1 CCDC40 DRC4 LRRC56
